Paper: PMC9039623
Gene lists read by software from the paper's tables and supplementary files (Rummagene). Names were converted to human gene symbols, whatever the organism studied; row order is not kept.

Column: DataSheet_1.docx-0-Unnamed_0
Caption: have approximately 100 folds more bacteria than laboratory-raised ticks irrespective of sample type ( **Figure S1**)  Click here for additional data file
Genes (11): F2 F11 F9 F3 F12 MAMLD1 F8 F10 ATP5PF F5 F7
